Gene lists read by software from the paper's tables and supplementary files (Rummagene). Names were converted to human gene symbols, whatever the organism studied; row order is not kept.

Genes (6): SMARCA2 MORN5 RPUSD3 BABAM2 RBM27 SPIB
Column: fgene-03-00203.nxml--Gene
Caption: Discovery and replication set results for the 20 selected SNPs are presented in Table **3**  Discovery and replication set resultsBRERPUSD3RBM27SMARCA2MORN5SPIB

Paper: PMC3469791
